Paper: PMC12238680 (part 3 of 5)
Gene lists read by software from the paper's tables and supplementary files (Rummagene). Names were converted to human gene symbols, whatever the organism studied; row order is not kept.

Column: CTM2-15-e70388-s001.xlsx-Supp_Table_9-Unnamed_1
Genes (2147): AADAC, ABAT, ABCA12, ABCA5, ABCC1, ABCC2, ABCC9, ABCD1, ABCE1, ABCF2, ABCG1, ABCG4, ABHD13, ABHD15, ABI1, ABLIM1, ABRACL, ABTB1, ACBD5, ACBD7, ACKR3, ACLY, ACOX3, ACP3, ACP5, ACSBG1, ACSL1, ACSS2, ACTG2, ACTN2, ACTN4, ACTR8, ACVR2B, ACVRL1, ADAM10, ADAM12, ADAM28, ADAMTS1, ADAMTS10, ADAMTSL4, ADAP1, ADAR, ADCY6, ADGRA3, ADGRB2, ADGRF4, ADGRL2, ADGRV1, ADIRF, ADM2, ADPRH, ADRA2C, ADTRP, AEBP1, AFF4, AGFG1, AGO4, AGPAT1, AHR, AIM2, AK2, AKAP12, AKAP3, AKAP5, AKAP7, AKNAD1, AKR1C1, AKR1C3, ALDH1A2, ALDH3A1, ALG10, ALG10B, ALKBH2, ALOX12B, ALOX5, ALPI, ALPP, ALX3, ALX4, AMN1, AMPD3, AMTN, ANGPTL2, ANKEF1, ANKRD16, ANKRD2, ANKRD24, ANKRD44, ANKRD63, ANO2, ANO9, ANTXR1, ANXA10, ANXA5, AOC2, AOC3, AP1AR, AP1S2, AP1S3, AP3B2, AP3M1, AP4E1, APAF1, APBB1, APLP1, APOE, APOL1, APOL2, APOL3, APOL6, APOLD1, AQP1, ARB2A, AREG, ARF4, ARG2, ARHGAP11A, ARHGAP19, ARHGAP20, ARHGAP25, ARHGAP30, ARHGEF26, ARHGEF40, ARL10, ARL14, ARL17A, ARL17B, ARL2, ARL4D, ARL8B, ARMC1, ARMC2, ARR3, ARRB2, ARRDC4, ARSA, ARSB, ARSG, ARSI, ASB5, ASF1A, ASIP, ASL, ASPM, ASTN1, ATF3, ATG4C, ATG9B, ATMIN, ATOH8, ATOSA, ATP11C, ATP2A3, ATP5MF-PTCD1, ATP5MG, ATP5MJ, ATP5MK, ATP6V0D1, ATP6V1E1, ATP6V1H, ATP7B, ATP8B2, ATP8B4, AURKA, AURKB, AURKC, AVPR2, B3GALT5, B4GALNT1, B4GALNT4, B4GALT1, B4GALT3, B4GALT5, BARX2, BATF3, BBIP1, BBOX1, BBS12, BBS5, BBX, BCL2L11, BCL2L2-PABPN1, BCL9, BCORL1, BDH2, BDKRB1, BDKRB2, BDNF, BHLHE40, BIRC5, BMI1, BMP2, BMP5, BMP6, BMPR1B, BNC2, BOD1, BOLA2, BOLA2B, BORA, BRPF3, BSN, BTBD19, BTBD3, BTF3L4, BUB1, BUB1B, BUB1B-PAK6, BYSL, BZW2, C10orf95, C11orf71, C15orf61, C17orf58, C18orf54, C1GALT1C1, C1QBP, C1QL1, C1QL4, C1QTNF1, C1QTNF12, C1QTNF9B, C1orf116, C1orf162, C1orf50, C2CD2, C2CD3, C2CD4C, C2orf92, C4orf46, C5AR2, C6orf62, C9orf43, CA11, CABLES2, CACNA1G, CACNA1H, CACNB2, CACYBP, CALB2, CALCOCO1, CALHM3, CALHM5, CALML6, CALU, CAMK2A, CAMK2N2, CAPG, CAPN12, CAPN13, CAPN5, CAPN8, CAPS2, CAPZA1, CARD14, CARD6, CARMIL3, CASD1, CASP1, CASP10, CASP9, CASZ1, CATSPERD, CATSPERG, CBLN2, CBR4, CBS, CBX1, CBX7, CCDC121, CCDC136, CCDC138, CCDC148, CCDC175, CCDC178, CCDC187, CCDC190, CCDC200, CCDC34, CCDC40, CCDC62, CCDC69, CCDC81, CCDC86, CCHCR1, CCIN, CCL28, CCL5, CCM2, CCNA2, CCNB1, CCNB2, CCNC, CCNDBP1, CCNE2, CCNG1, CCR10, CCR7, CCRL2, CCSER1, CCT6B, CD177, CD180, CD226, CD2AP, CD300H, CD320, CD53, CD80, CD93, CDC14A, CDC20, CDC25A, CDC25C, CDC26, CDC42, CDC42BPG, CDCA2, CDCA3, CDCA4, CDCA5, CDCA8, CDH15, CDH19, CDH5, CDIPT, CDK1, CDK6, CDKL4, CDKN1B, CDKN3, CDSN, CENPA, CENPE, CENPF, CENPN, CENPV, CENPW, CEP19, CEP55, CEP70, CERS2, CERT1, CES2, CES4A, CETN3, CFAP184, CFAP58, CFAP69, CFAP70, CFAP97D1, CFB, CHD1, CHML, CHMP6, CHRD, CHRNA3, CHRNA9, CHST11, CHST13, CIB2, CILK1, CIMAP1B, CIMAP1D, CIROP, CISD1, CIT, CITED2, CKAP2, CKAP2L, CKAP4, CKS1B, CKS2, CLCA2, CLDN11, CLDN12, CLDN3, CLDN7, CLIC2, CLIC3, CLIC5, CLYBL, CMSS1, CNGB1, CNN2, CNNM1, CNST, CNTNAP1, CNTRL, COA6, COA7, COL12A1, COL13A1, COL15A1, COL17A1, COL1A1, COL25A1, COL4A3, COL5A3, COL6A2, COL8A1, COL9A3, COP1, COPZ2, COQ3, CORO1A, COX18, COX7C, CPA4, CPAP, CPE, CPLX1, CPM, CPT1C, CR2, CRADD, CREB3L1, CREBL2, CREG1, CRIM1, CRLF1, CRLS1, CRPPA, CRYAB, CSAG1, CSAG2, CSAG3, CSDC2, CSGALNACT1, CSNK1A1, CSNK2A2, CSPG5, CTC1, CTCF, CTH, CTNNBIP1, CTSC, CTSE, CTSF, CTSK, CTSO, CTTNBP2NL, CXADR, CXCL10, CXCL11, CXCL3, CXCR2, CXCR3, CXXC5, CYB5D2, CYBRD1, CYCS, CYP19A1, CYP1B1, CYP27B1, CYP4F11, CYP4F2, CYP4F3, CYP51A1, CYSRT1, CYTH4, DACT1, DACT3, DAPK2, DAZAP1, DCAF7, DCDC2B, DCK, DCLK1, DCLRE1A, DCLRE1B, DCPH1, DCPS, DCT, DCTPP1, DDAH1, DDIAS, DDIT3, DDX60, DEF6, DENND2C, DEPDC1, DES, DGAT2, DGKA, DGKG, DGUOK, DHFR, DHRS2, DHRS3, DHX58, DIO2, DIRAS1, DISP2, DIXDC1, DKC1, DKK3, DLG5, DLGAP5, DLX3, DMAC1, DMBT1, DMBX1, DMD, DNAAF10, DNAAF19, DNAH6, DNASE1L3, DNM3, DOCK11, DORIP1, DPH3, DPH5, DPYSL2, DRAM1, DRC11, DRC9, DRGX, DTWD1, DTWD2, DUOX2, DUOXA2, DUS1L, DUS3L, DUS4L, DUSP11, DUSP19, DUSP2, DUSP4, DYNLL2, DYNLT4, DYRK1B, DYRK4, EBF4, EBI3, EBPL, ECI2, ECT2, EDN2, EDNRB, EEF1AKMT1, EEF1AKMT4, EEF1B2, EFCAB10, EFCAB11, EFCAB12, EFEMP1, EFEMP2, EFHB, EFTUD2, EGF, EGR3, EID3, EIF1AX, EIF2B1, EIF4G2, EIF5A, ELAVL1, ELF3, ELF4, ELK1, ELL2, ELMO2, ELN, EMC10, ENAH, EOMES, EPB41L5, EPHA6, EPHB6, EPM2A, EPN3, EPPK1, ERCC5, EREG, ERFL, ERGIC2, ERI1, ERLIN2, ERMARD, ERMP1, ERN2, ESM1, ESPN, ESR2, ETV1, EVI2B, EXO1, EXOC3L2, EXOC5, EXPH5, EXTL1, EXTL2, F10, F11R, F2RL2, FABP3, FADS3, FAHD2B, FAM111B, FAM124A, FAM131B, FAM13C, FAM151B, FAM171A2, FAM174A, FAM20A, FAM216A, FAM228B, FAM3C, FAM43A, FAM50B, FAM76A, FAM9B, FANCB, FANCD2, FANCD2OS, FBL, FBN1, FBN3, FBP1, FBXL16, FBXO10, FBXO4, FBXO7, FBXO8, FCAR, FCGR1A, FEM1C, FERMT1, FEZ2, FGF18, FGFR1, FGFR1OP2, FGFR4, FIBIN, FIGN, FKBP7, FKTN, FLACC1, FLOT1, FMO2, FOLR3, FOXA1, FOXD2, FOXD3, FOXF1, FOXH1, FOXN1, FOXN2, FOXO4, FOXO6, FOXP1, FOXS1, FRA10AC1, FRAS1, FRAT2, FRK, FRMD3, FRMD4B, FRMPD4, FRZB, FSAF1, FSCN2, FSD1L, FST, FSTL4, FUBP1, FUOM, FUT1, FXN, FXYD3, FZD10, FZD9, G2E3, GABARAP, GABBR1, GABBR2, GABPB2, GABRQ, GAL3ST1, GALNT1, GALNT5, GAMT, GANAB, GAP43, GAR1, GARIN1A, GARIN1B, GARIN5A, GAS1, GAS2L3, GASK1B, GATC, GBE1, GBP2, GBP4, GBP5, GCAT, GCNT2, GCNT3, GDF11, GDF15, GDPD3, GEMIN2, GEMIN6, GET4, GFPT1, GFRA1, GIPR, GJA5, GKN1, GLG1, GLI1, GLI4, GLP2R, GLRB, GLYATL1, GMIP, GMNN, GNB3, GNG11, GNG12, GNG13, GNGT2, GNS, GOLGA6L10, GOLGA6L4, GOLGA7B, GOLT1B, GOPC, GOT2, GPAT2, GPAT3, GPC1, GPIHBP1, GPN1, GPR137C, GPR157, GPR162, GPR17, GPR173, GPR3, GPR37, GPR50, GPR63, GPR75, GPR78, GPRIN1, GPRIN2, GPSM2, GPX3, GPX8, GRAMD2A, GRB10, GREB1, GREM2, GRIN2A, GRIP2, GRK3, GRM2, GRTP1, GSN, GSR, GSTM1, GSTM3, GSTM4, GSTT2, GSTT2B, GTF2H2C, GTF3C2, GTPBP10, GTSE1, GUCA1B, GUF1, GXYLT1, H1-2, H2AC11, H2AC13, H2AC14, H2AC16, H2AC25, H2AC8, H2BC12, H2BC13, H2BC15, H2BC17, H2BC9, H3C1, H3C10, H3C12, H3C2, H3C3, H3C8, H4C12, H4C2, H4C3, H4C9, HAP1, HAUS8, HAVCR2, HCAR3, HCFC2, HCN4, HDGFL2, HDIP1, HEATR6, HECA, HECW1, HEG1, HEPHL1, HERC5, HERC6, HES2, HES7, HHAT, HIC1, HIC2, HIP1, HIP1R, HIPK3, HJURP, HK1, HLA-F, HMCN2, HMGB2, HMGCR, HMGN1, HMMR, HNRNPA0, HNRNPA2B1, HNRNPD, HNRNPR, HNRNPUL1, HOXA1, HOXA7, HOXB2, HOXB3, HOXC6, HPDL, HRAS, HSD11B2, HSD17B14, HSF2BP, HSPB3, HSPD1, HTR3C, HTR3E, HYAL2, ICA1L, ICAM1, IDH2, IDI2, IDUA, IFI27, IFI44, IFI44L, IFI6, IFIH1, IFIT1, IFIT3, IFNB1, IFNL1, IFRD2, IGF2BP2, IGF2BP3, IGFBP3, IGFBP5, IGFBP6, IGFL1, IGSF9B, IKZF5, IL12A, IL18, IL1R1, IL1RAPL1, IL1RN, IL23A, IL2RG, IL33, IL33R, IL36RN, IL4I1, IL4R, IL6ST, IL7R, ILF2, ILF3, IMPACT, IMPG2, INCENP, ING3, ING5, INKA1, INKA2, INPP5D, INPP5J, INSRR, INSYN1, IRAG1, IREB2, IRF1, IRF5, ISCA1, ISCA2, ISG15, ISG20, ISL1, ISM1, ISOC1, ISOC2, ITGA3, ITGA7, ITGAX, ITGBL1, ITK, ITPKB, ITPR1, IVL, JAG2, JPT1, JPT2, JUN, JUND, KALRN, KANK2, KANK3, KCMF1, KCNA7, KCNC3, KCNE4, KCNG3, KCNH5, KCNJ12, KCNK3, KCNK5, KCNU1, KCTD12, KEL, KIAA0513, KIAA1143, KIAA1549, KIF11, KIF12, KIF14, KIF15, KIF18A, KIF18B, KIF20A, KIF20B, KIF2C, KIF4A, KIFAP3, KIFC2, KIRREL1, KIRREL3, KLF13, KLF15, KLF5, KLF9, KLHDC7B, KLHL26, KLHL30, KLHL31, KNDC1, KNL1, KNSTRN, KPLCE, KPNA2, KPNA6, KRT10, KRT12, KRT16, KRT17, KRT18, KRT20, KRT23, KRT34, KRT39, KRT80, KRT81, KRTAP2-3, L3HYPDH, LAMA2, LAMA4, LAMB2, LANCL1, LAPTM5, LARGE2, LAX1, LBHD1, LBR, LBX2, LCE1E, LCE1F, LCN2, LDAF1, LDHA, LDLRAD3, LEPR, LGALS7, LGALS7B, LHFPL4, LHX9, LILRA6, LILRB4, LIMA1, LIMK1, LIMK2, LIMS1, LIMS2, LIN9, LINC02798, LINGO2, LIPH, LIPT2, LLGL1, LLPH, LMAN1, LMAN2L, LMF2, LMNB2, LMNTD1, LNP1, LNPEP, LOC100996709, LOC102724117, LOC102724200, LOC102724560, LOC107986346, LOC112694756, LOC122455342, LOC124900372, LOC124900467, LOC124904411, LOC124905557, LOC124905564, LOC128125822, LOC400499, LONRF2, LPGAT1, LPL, LRATD2, LRGUK, LRIG3, LRP3, LRP6, LRRC15, LRRC27, LRRC58, LRRC66, LRRC75B, LRRK2, LRTM2, LSM3, LSMEM2, LSS, LTBP4, LY6K, LYAR, LYPD6, LYPLA1, LYRM7, LYSMD2, LYSMD3, MAB21L3, MAD2L1, MAFA, MAGEH1, MALSU1, MAMDC2, MAML1, MAML2, MAN1C1, MAP1A, MAP1LC3A, MAP1S, MAP2, MAP3K15, MAP3K6, MAP7D2, MAPK11, MAPK12, MAPK15, MAPK3, MAPK4, MAPK7, MAPK8IP1, MAPK8IP2, MAPKBP1, MARCHF4, MARCHF8, MARCOL, MARVELD3, MAST1, MAST2, MAST3, MAX, MAZ, MBNL1, MCC, MCEMP1, MCM6, MCOLN2, MCTP1, MCTP2, MDC1, MED21, MED30, MEGF11, MEOX1, MERTK, MET, METAP2, METTL15, METTL21A, METTL3, METTL4, MEX3A, MFAP3L, MFAP5, MFGE8, MGAT4A, MGRN1, MIA3, MIB2, MICALL1, MICOS10, MIDN, MIER1, MIF, MINAR1, MIS18A, MISFA, MITF, MKI67, MKRN3, MLANA, MLLT1, MLLT3, MLXIPL, MMAA, MMP11, MMP19, MMP3, MMP7, MN1, MOB4, MORC4, MOV10L1, MPLKIP, MPP2, MPP4, MPP7, MPV17L2, MPZL2, MRO, MRPL14, MRPL3, MRPL30, MRPL36, MRPL4, MRPS15, MRPS17, MRPS2, MRTO4, MSN, MSS51, MSX1, MTARC1, MTHFD2L, MTHFR, MTM1, MTMR4, MTUS1, MUC1, MUC19, MUC5AC, MX2, MXD1, MXD3, MYC, MYCBP, MYH15, MYH16, MYL9, MYLIP, MYO10, MYO15B, MYO1A, MYOCD, MYOF, MYRF, MYT1, MYT1L, MZT1, NAB2, NACA, NACC1, NAGA, NALF1, NAP1L3, NAP1L5, NAT16, NATD1, NBPF10, NBPF8, NCAPD2, NCAPH, NCBP1, NCBP2AS2, NCF2, NCOA6, NDC80, NDRG1, NDUFAF4, NECAB3, NECTIN4, NEDD4, NEGR1, NEIL3, NEK2, NEK5, NETO2, NEURL1B, NEUROD2, NFE2L3, NFIX, NFKBIA, NFRKB, NHLH2, NHLRC3, NHS, NIBAN1, NIF3L1, NINJ1, NKG7, NLRC3, NLRC5, NLRP1, NLRP10, NLRP5, NME1, NME2, NME4, NMNAT2, NNMT, NNT, NOA1, NOB1, NOG, NOLC1, NOP10, NOP16, NOS1, NOS1AP, NOS3, NOTUM, NOX1, NOX4, NPC2, NPHP1, NPHS1, NPM3, NPPA, NPR1, NPTXR, NR2F2, NR4A1, NR4A2, NRAS, NRBP2, NRGN, NRP2, NRSN2, NRXN1, NSA2, NSF, NT5DC4, NT5E, NTAN1, NTF4, NTN3, NUDCD2, NUDT12, NUDT15, NUDT16, NUDT16L1, NUDT3, NUF2, NUMB, NUP214, NUP37, NUPR1, NXNL2, NXPH3, NXT2, NYAP1, OAS2, OASL, OBSL1, ODF2, OGN, OIP5, OLFML1, OLFML2B, OMP, ONECUT2, OPN3, OPTN, OR2A1, OR2L3, OR51B4, OR51B5, OR52D1, ORC2, OSCAR, OTP, OVGP1, OXTR, P2RX1, PA2G4, PABPC1, PABPC1L, PADI1, PADI3, PAGE1, PAGE5, PAIP1, PAK1, PAK6, PALLD, PALM, PALMD, PANX1, PAPPA2, PAQR9, PARD3B, PARP1, PARP14, PARP16, PARP9, PARPBP, PBK, PCARE, PCBD1, PCBP4, PCDH1, PCDH17, PCDHB16, PCDHB2, PCDHGB3, PCMT1, PCOLCE, PCOLCE2, PCSK9, PDCD1LG2, PDCD2L, PDE10A, PDE1C, PDE3A, PDE4C, PDE6B, PDE6G, PDE7B, PDIA4, PDIK1L, PDK4, PDLIM7, PDPK1, PDSS1, PDZD2, PDZD4, PEAK1, PEBP1, PEDS1, PELI1, PEX12, PFAS, PFKM, PFN2, PFN4, PGAP6, PGF, PGM2, PHB2, PHEX, PHF11, PHLDB1, PHYHIPL, PI3, PIDD1, PIERCE1, PIF1, PIGQ, PIGW, PIK3AP1, PIMREG, PINLYP, PIP4K2A, PIR, PITPNB, PITPNC1, PITPNM3, PITX3, PIWIL2, PIWIL4, PKDCC, PKP2, PLA1A, PLA2G12A, PLA2G4A, PLA2G4E, PLAAT4, PLAT, PLAUR, PLCB4, PLCD3, PLCG2, PLCL1, PLD4, PLD6, PLEKHA1, PLEKHA3, PLEKHA4, PLEKHA8, PLEKHB1, PLEKHF1, PLEKHH2, PLIN1, PLK1, PLK3, PLK4, PLPPR3, PLSCR4, PLXNA3, PLXNA4, PLXNB3, PM20D2, PMCH, PMP22, PMVK, PNO1, PNPLA4, PNRC2, PODXL2, POF1B, POLD2, POLE3, POLR1D, POLR2M, POLR3K, POM121, POM121C, POU3F2, PPARD, PPARG, PPARGC1B, PPFIA4, PPIB, PPIH, PPM1B, PPM1D, PPM1E, PPM1N, PPP1CC, PPP1R11, PPP1R3F, PPP2R1B, PPP2R2B, PPP2R5B, PPY, PRAME, PRDM1, PRELID1, PREPL, PRICKLE2, PRKAA2, PRKACA, PRKAG2, PRKAR2A, PRMT1, PRPF38A, PRPH, PRR11, PRR16, PRR5, PRRT2, PRSS48, PSMB9, PSMD11, PSMD3, PSMD7, PSMG4, PSORS1C1, PSORS1C2, PSRC1, PSTPIP2, PTGES3L, PTGR3, PTH1R, PTHLH, PTMA, PTPN14, PTPN21, PTTG1, PUS7L, PYCR1, QKI, RAB11FIP2, RAB15, RAB17, RAB30, RAB36, RAB37, RAB40B, RAB5C, RAB7B, RAB8A, RAB8B, RAB9A, RABGAP1, RACK1, RAD51AP1, RAET1G, RANBP17, RAP1A, RAP1B, RAPSN, RARG, RASGRF1, RASGRF2, RASGRP1, RASGRP3, RASSF2, RASSF4, RASSF8, RBM38, RBPMS2, RCC1, RCSD1, RDH8, REEP4, REN, RENBP, RETSAT, RGL1, RGL3, RGMA, RGS11, RGS3, RGS5, RGS7, RHBDF1, RHBDL2, RHBDL3, RHEBL1, RHOA, RHOF, RHOV, RIBC1, RIGI, RILPL2, RIMKLB, RIMS1, RIMS3, RINT1, RMND5A, RNASE7, RNASEH1, RNF167, RNF181, RNF19B, RNF224, RNF26, RNF4, RNF44, RNF6, ROBO4, RORC, RPIA, RPL13A, RPL18, RPL22, RPL22L1, RPL26, RPL26L1, RPL29, RPL31, RPL32, RPL35, RPL35A, RPL37A, RPL39L, RPL41, RPL5, RPL8, RPLP0, RPRD1A, RPRM, RPS14, RPS16, RPS18, RPS2, RPS21, RPS29, RPS3, RPS4X, RPS6, RPS6KA5, RRAD, RRAGD, RRBP1, RRP8, RSAD2, RTBDN, RTKN2, RTL9, RTN2, RTN4IP1, RUBCNL, RUFY1, RUMY1, RUMY2, RUMY3, RUMY4, RUNX1, RWDD4, RYBP, RYK, RYR1, RYR2, S100A1, S100A2, S100A9, SAAL1, SACK1D, SACS, SAMD15, SAMD9, SAMD9L, SAMSN1, SAPCD2, SARNP, SART3, SAT1, SBK1, SBK3, SCG2, SCG5, SCML2, SCN2A, SCN9A, SCYL1, SDHAF3, SDHD, SDR16C5, SEBOX, SEC23A, SECTM1, SELENBP1, SELENOM, SELENOT, SEMA3F, SEMA5A, SEMA6B, SEPTIN7, SERPINA1, SERPINE3, SERTAD1, SERTM1, SET, SF3B5, SFMBT2, SFN, SFPQ, SFXN1, SFXN4, SGO1, SGPP1, SH2D3A, SH2D3C, SH2D7, SH3BP2, SH3BP4, SH3BP5, SH3PXD2B, SH3RF1, SH3TC1, SH3YL1, SHC4, SHFL, SHISA8, SHISA9, SHOX2, SHQ1, SIDT2, SIGIRR, SIK2, SIPA1L2, SIRT2, SIX1, SKA1, SKA3, SKIDA1, SKP2, SLC11A2, SLC13A2, SLC16A2, SLC16A6, SLC16A9, SLC18B1, SLC1A3, SLC1A4, SLC22A13, SLC22A3, SLC22A31, SLC25A16, SLC25A33, SLC25A39, SLC25A43, SLC26A1, SLC26A11, SLC27A2, SLC29A2, SLC29A4, SLC2A12, SLC2A3, SLC2A6, SLC30A3, SLC31A2, SLC33A1, SLC35F2, SLC35F3, SLC35G1, SLC35G2, SLC38A3, SLC3A1, SLC41A2, SLC4A3, SLC4A5, SLC5A11, SLC6A12, SLC6A6, SLC7A2, SLC7A5, SLC8A2, SLC9A3, SLC9A8, SLFN5, SLITRK6, SLU7, SMAD7, SMARCA1, SMC4, SMG6, SMG8, SMIM10, SMIM14, SMIM32, SMIM8, SNAP25, SNCA, SNRPB, SNRPD1, SNRPD3, SNRPF, SNTB1, SNURF, SNX22, SNX3, SNX7, SOCS2, SORBS3, SORCS1, SORL1, SOWAHC, SOX18, SP140, SPAG5, SPC24, SPC25, SPEF1, SPEG, SPINK1, SPIRE1, SPMAP2, SPMIP9, SPNS2, SPNS3, SPOCD1, SPP1, SPPL2A, SPRR2D, SPTBN1, SPTSSA, SPTY2D1, SQOR, SRBD1, SRCIN1, SRGN, SRP19, SRP72, SRPX, SSB, ST14, ST6GALNAC5, ST8SIA1, STAC, STAMBPL1, STARD10, STARD4, STARD8, STAT2, STC2, STEAP4, STKLD1, STOX2, STPG3, STRADA, STX11, STYX, SUN2, SUSD2, SUSD5, SUSD6, SUV39H1, SUV39H2, SV2B, SVEP1, SWT1, SYCE2, SYNE2, SYNGR1, SYNJ1, SYNPO2, SYT11, SYT12, SYT16, SYT17, SYT7, SYTL1, SYTL4, TACC3, TACSTD2, TAF10, TAF12, TAF1B, TAF3, TAF5, TAF9, TAFA3, TAGLN, TAP1, TBC1D4, TBC1D9, TBL1X, TBPL1, TBX2, TBX20, TBX4, TCEA2, TCEA3, TCEANC, TCERG1, TCF19, TCF7L1, TCIM, TCIRG1, TCN2, TCOF1, TCP11L2, TDRD7, TEAD1, TENM2, TENT5B, TEP1, TESMIN, TEX36, TEX9, TFAP2A, TFAP2E, TFAP4, TFR2, TFRC, TGFB1I1, TGFBR2, TGM2, TGM4, THAP12, THAP4, THBS3, THEM4, THEM6, THPO, THUMPD2, TICRR, TIGAR, TIMCC, TIMM13, TIMP3, TINCR, TIPE1, TLE5, TLN1, TM4SF1, TMA7, TMC8, TMCC1, TMEM121, TMEM123, TMEM151A, TMEM179B, TMEM198, TMEM217, TMEM229B, TMEM234, TMEM25, TMEM253, TMEM267, TMEM269, TMEM270, TMEM35A, TMEM40, TMEM59L, TMEM61, TMEM71, TMEM80, TMEM91, TMOD2, TMPO, TMPPE, TMTC2, TNFAIP2, TNFAIP3, TNFAIP6, TNFRSF11A, TNFRSF14, TNFRSF21, TNFRSF9, TNFSF13B, TNFSF15, TNNC1, TNNC2, TNNT1, TNRC6C, TNS2, TNS4, TOMM20L, TOMM34, TOMM40, TOMM7, TOP1, TOP2A, TP53I11, TP73, TPD52, TPD52-MRPS28, TPPP, TPSG1, TPX2, TRAF1, TRAF3IP3, TRAFD1, TRAIP, TRANK1, TRAPPC3L, TREH, TREML2, TRIM2, TRIM24, TRIM26, TRIM3, TRIM46, TRIM59, TRIM63, TRIML2, TRIP13, TRMT112, TRMT6, TRNP1, TROAP, TRPC1, TRPC7, TRPM2, TSC22D2, TSEN2, TSGA10IP, TSHZ2, TSPAN10, TSSK6, TTC21A, TTC39A, TTF2, TTK, TTLL12, TTLL3, TTLL6, TTLL7, TTYH1, TTYH2, TUBA1B, TUBA1C, TUBB, TULP3, TUSC1, TXNDC16, TXNDC5, TXNL1, TXNL4A, TYMP, TYSND1, TYW3, UAP1, UBA6, UBA7, UBALD2, UBE2C, UBE2D2, UBE2E2, UBE2E3, UBE2J1, UBE2Q1, UBE2S, UBE4A, UBFD1, UBOX5, UBXN2B, UCK2, UCP3, UGGT1, UGT2B7, ULK1, ULK2, UNC13A, UNC5D, UNKL, UQCC4, UQCC5, UQCR10, USE1, USH1C, USP12, USP18, USP3, USP33, USP49, UTP25, UVRAG, VANGL1, VBP1, VCL, VCP, VEGFD, VGF, VGLL3, VIP, VKORC1L1, VPS18, VPS50, VSTM1, VTI1B, WASF2, WBP1L, WDR3, WDR38, WDR45, WDR47, WDR81, WDTC1, WNT11, WNT5A, WNT5B, WRNIP1, WSB2, XAF1, XBP1, XK, XKRX, XRCC2, XRCC4, XTBD1, XXYLT1, YBX3, YDJC, YIPF3, YOD1, YPEL3, YY2, ZACN, ZBED2, ZBP1, ZBTB12, ZBTB20, ZBTB38, ZBTB42, ZBTB43, ZBTB7A, ZC3H10, ZC3H12B, ZC3HAV1, ZCCHC2, ZCCHC3, ZDBF2, ZDHHC14, ZDHHC7, ZER1, ZFAND4, ZFAND5, ZFAT, ZFP69B, ZFPM1, ZFYVE1, ZIC5, ZKSCAN2, ZMYM6, ZMYND10, ZNF132, ZNF133, ZNF138, ZNF174, ZNF214, ZNF254, ZNF273, ZNF28, ZNF324, ZNF324B, ZNF362, ZNF396, ZNF432, ZNF460, ZNF490, ZNF497, ZNF511, ZNF596, ZNF641, ZNF695, ZNF714, ZNF721, ZNF771, ZNF79, ZNF821, ZNF83, ZNF846, ZSCAN26, ZSWIM3, ZSWIM8
